Paper: PMC13753672 (part 26 of 61)
Source: Rummagene, which extracts columns of genes from supplementary tables. Genes are given as human symbols even where the study used another organism, and not in the table's order.

Column: PTR-40-6154-s001.xlsx-Sheet1-Unnamed_68
Genes (1082): ARL4C, CFAP161, HAVCR2, MOCOS, CHRNB2, DOT1L, MYO19, TYMP, ORAI1, GRPEL2, NR1D2, PNPLA2, TLE1, NAA25, ZBTB2, LRP8, PSMC4, SERP2, SETD6, CCDC30, PRDX1, HSPB8, ITPRIPL2, CPM, DOC2A, CCDC86, RAP1GAP, DPH2, UTP23, KRT8, UFSP1, EAF1, POLR1B, ALDH8A1, H2AC19, PHOSPHO2, GCLC, EXOSC5, TIPARP, PSMB3, ANKRD9, GTF2H1, ACOT13, TMEM74, GDPD1, PTPRN, FMNL1, HMGXB3, CREB3L3, CIPC, NKAIN1, KLF5, CNGA3, EPPK1, BLVRB, NOP2, ATP6V0B, SLC20A1, IL20RB, CHPF2, MRPS18B, LRRC59, GJB4, BLCAP, PWP2, SEC23B, MEIOC, TSKU, FLCN, GPC1, TYRO3, FGF18, ZWINT, MBNL3, NFE2L2, COLEC11, SMG5, SAXO2, RNF43, DGKE, NPHP4, PRSS35, SLC10A3, GRTP1, RIOK2, DHX29, PLA2G4A, BRD2, MEP1A, SLC40A1, BOP1, MED10, RBM27, SYNPO2L, DNAJB9, CDC34, TWNK, NAGPA, CTSD, SLC17A5, IGHMBP2, SLC43A2, FTL, XDH, MPV17L, ALG3, MSANTD3, EGR3, ABL2, NIPAL1, PGD, SERAC1, CCDC137, SLC48A1, ALS2, NR1D1, OTUD6B, S100A3, MPZL3, RAB20, SLC25A44, MPHOSPH10, PLLP, ZBTB39, SUMF2, P2RX6, CYP26B1, GPR4, LRRC28, EREG, GPAT3, POPDC2, RBM19, ARC, GSTA2, OIT3, POMP, KLHL11, SLC35F6, NR4A3, SLC16A5, TAS1R1, DMKN, DNA2, RNF115, OSER1, SGPL1, DNAJB13, LIPA, OLFM1, NOMO1, GFM1, EVPL, ACOT2, PLIN2, TDRD6, OBSCN, URB1, ACKR2, BEND6, NFKBIB, BCL2L15, HSPA4L, BPGM, GSTO2, ATP6V1C1, COL14A1, GCNT3, SAT1, CHRND, KDSR, TEX2, USP20, PCNX4, GSS, TLCD2, PRDM9, CRY1, ATP6V1H, PIWIL2, AFG2B, PSMA1, SNX11, PSMA3, SCML4, PAFAH2, MMD, H4C14, TMEM202, SERPINE1, POLR1E, CAGE1, ANGPTL4, CREG1, IFI30, ITGA7, SMYD4, UPP1, KCTD19, KNOP1, PIK3R5, TAF1C, SLC35B1, CDH23, PPTC7, NIP7, PANX1, RNF225, NAPB, HTR2A, SLC39A6, LARP1B, KRT5, SLC35F1, SLC35E4, VPS37B, ABCF2, NIFK, PPCS, DYRK3, TTLL1, HSPE1, CHD7, FITM2, EQTN, RBM15, CYSTM1, TBC1D2, CFAP53, MMP24, NPLOC4, KLK9, TAL2, MAFF, RAD23B, MRGPRE, PLXDC1, KIF2A, NRCAM, MRTO4, MEX3B, IL12RB1, KRT76, RPP38, LYSET, TECTA, NAP1L2, FAM180A, MREG, RDH13, AMPD3, ATG9B, ZXDA, ALG1, CD300A, SACK1E, SIX4, HPDL, NUDT6, RNMT, DUSP4, ADRM1, PSMC6, ATP6V0A2, AQP8, ARHGAP22, NQO1, ABR, LAMC2, EFNA1, SGMS2, NCBP1, MYRFL, FNIP2, RRN3, DNAJA1, FBXO2, FGF2, GDNF, GNMT, TBR1, TAF13, AFG2A, OPN3, DDX54, CITED1, FHDC1, EIF2B3, SPX, LTA, CCNJ, SMOX, GSTA1, PTPN22, DPP7, NGF, JAGN1, LTV1, RNF183, ME1, SERPINA9, PLEKHA3, EPHA2, ITPA, FBXW10, SLCO4A1, SLC18A1, TENT5C, LYRM1, BPNT1, MYC, IL18R1, SLC19A2, HOMER1, CLCN5, ANKMY1, NOL9, ZC3H8, CD68, LCOR, IL4R, CYCS, DNAH2, SMN1, LY96, CCDC171, CIAO3, SLC8B1, TEAD4, CYBRD1, CRYBA4, SINHCAF, AMHR2, ITGB2, PYGM, KRT16, COBLL1, GAREM2, BAZ1A, HGSNAT, SACK1H, CSF1R, SNX30, RNF19B, ASB4, CCDC106, FGFBP1, TRMT61A, PRR13, NEURL3, EIF2B4, UPK1A, MYO18B, TIGIT, AMPD1, LBHD1, SMCR8, GRAMD1C, GSTA4, CD53, GALNT7, KBTBD6, TMEM79, SDAD1, LYPD6B, METTL22, SEMA6B, GCH1, MPP4, LAPTM4B, CMYA5, RIOX2, TGIF1, PFN2, PSMC5, L3MBTL2, TXN, RORA, NIF3L1, SIPA1L3, CD93, HBEGF, PTP4A1, CCDC117, PPP1R15A, CIAPIN1, TTN, BTBD10, GALC, ATP1A1, B4GALNT3, NUP62, WNT9A, SMG8, NXT1, TMEM232, ERN1, ATP1A3, CADM4, GPRIN2, MAK16, PSMD12, CD177, PECAM1, STAB1, PINX1, DERPC, LAMP1, AKIRIN1, ATF6B, CELSR1, CRABP2, CGAS, LRRC14B, DCUN1D4, TMPPE, EFCAB6, PSMB5, SERPINF2, SLC39A4, PRMT6, JAKMIP3, NOC3L, NUP62CL, GLA, EPB41, NR2C2AP, ADGRA1, MLX, CCDC116, CERS3, EPS8, HSP90AA1, HSPBAP1, RPS19BP1, CCL25, TTLL7, RMP64, TUBA4A, NHP2, ABTB2, MAFG, SPRY4, ABITRAM, DDN, ABCB6, PACC1, HSPA1A, JADE3, ANGEL1, LMTK2, GALNT11, UBAP1, CSTL1, RPA1, GABARAPL2, HMOX1, AARS1, BDKRB2, PSMA7, ADPRM, DUSP2, DUSP1, ATIC, CSTB, DENND5B, LIPE, MRPL22, SOAT2, GET3, COPRS, LSMEM1, EME2, AHSA1, DDX31, BAIAP3, TBCB, FTSJ3, CYP2U1, ETV4, OLR1, MMP15, IMPG2, HDHD5, PLEKHH1, TESMIN, COQ10B, PSMC1, MTFR1L, CACYBP, IRS2, TGM3, TALDO1, LGALS8, PRKAR1B, MAP3K9, NUP93, RESF1, RWDD4, ATP8A2, TMEM267, SLC16A11, ELAC2, GSTA5, ELOVL4, CNKSR1, ZNRD2, MLKL, PTPN5, SLC3A2, DNASE2, PGRMC1, ZMYND19, FAM220A, MSH4, SLC23A3, CCNO, TAGAP, INSL6, RAB33A, PSMD2, NOLC1, HSPH1, SLC39A11, CCDC87, ABCD4, SLC22A23, GEMIN5, NOXRED1, ORC2, GDPGP1, ABTB3, TNFSF13B, GRPEL1, PIM1, LANCL3, P2RY2, MLH3, RCAN1, CCDC92, CD274, NSUN3, BRF2, SHTN1, EPS8L2, NOP56, JPH2, PPAT, NMT1, GALR2, PLEKHG6, REEP1, ESAM, CLN5, MRPL16, KLHL41, CTDP1, LRRC51, CLN8, BNIPL, IFITM10, LIX1, SLC25A33, TDRP, DNAJC2, ABCC4, CSRNP1, GSTO1, SLC16A13, PTCD3, KRT14, LRRFIP2, ZNG1A, PSMC2, ROM1, SLC35D1, MMP10, CERCAM, RRP12, SGF29, TRMT6, GPRC5A, ADSS1, HDAC6, PPA1, TAF7, HAS1, RBM38, ESD, RAB5IF, ALOXE3, CIART, NAV3, RAB43, QPCTL, ARHGAP44, SLC7A11, TBL3, IDE, USP27X, CCT3, AGRP, TRIM36, TMEM132A, CLPTM1, PARD6B, CBR3, HYAL3, HAL, MFSD11, PTPRU, FRMD7, SHMT1, SEMA4D, PRPF4, ASGR1, REEP6, DEDD2, KTI12, ARHGEF6, ABCC1, TIGAR, PSMA5, IL33R, POLR1A, GABARAPL1, CNBP, PRUNE1, CD300LB, PROCR, MON1A, TPST2, ACSBG1, FASTKD3, CLBA1, PRKRIP1, CD7, FDXR, GLUL, SYN1, PPP1R10, LAMA3, ELFN1, PHF1, GBE1, HAGH, POP5, PLET1, PRDX6, ZBED5, VAC14, ASF1A, CYTH4, RRP9, NFATC2IP, IL1A, POLR3E, CALR3, FRAT2, SYT17, CHCHD4, MLLT11, CFAP184, FASTKD4, GPN2, ZFAND2A, SNRPA1, DNAJA4, SLC5A8, QRSL1, DDX18, SPIRE1, RAMP3, HKDC1, GNL3, ZDHHC18, MOK, GABRB1, KBTBD8, EXPH5, NEU1, AEN, DNAI7, SIMC1, UTP4, SLC38A7, PTTG1IP, ZCCHC10, PTGS1, OGG1, RHOBTB2, TXNDC2, FOXF2, SLC5A6, SPNS1, EID3, RHEBL1, TRUB2, AHCTF1, MED29, FAM161B, USP31, PSMD4, HVCN1, DOK7, PNO1, NLRP3, ATG14, VMA12, BYSL, HSD3B7, RAB11FIP1, CTSL, USP39, PUS7L, NABP1, MCTS2, LEPR, VPS26A, TAF4B, PEX13, ZFPM1, TEDC2, SELP, EIF1AD, ADGRF5, MED27, MFSD2A, NECTIN1, ELMO1, DNAJB1, GSDME, TCN1, LIN52, PPAN, SLC1A4, DUSP9, DNAH10, IER3, NLK, SLC12A8, IQCK, PSMB2, PSMB6, PABPC1L, EXOSC1, WHAMM, CATSPERD, WFDC3, PTGES3, GLYAT, MAFK, NKRF, FOXN1, KPNA1, RND1, SERPINI1, PSMA4, E2F6, TTYH2, SLC6A8, NUPR1, PSMD1, PSMD13, HMGA2, SLC35E3, ADH7, SSTR5, NEK10, PVR, MICU1, HPX, IL36G, VWF, SEPTIN1, TSHZ1, TMEM179, BRME1, GSTA3, ATF3, NPC1L1, MFAP3L, TMEM236, RIBC1, KCNH1, TRIM17, ABCA6, SPRING1, ARIH2, CFAP300, AAR2, ALAS1, SH2D4B, NWD1, RTN4IP1, FBXO33, TCF23, CDK2AP2, B3GNT3, COASY, MYO5C, ETV5, MORC3, BPIFC, NUBP2, PKP3, FLVCR1, ASTN2, PRICKLE4, PAK1IP1, GSTM1, GNAL, PRRG4, NYX, ARV1, ZFAND5, LIG4, GPATCH3, RNF128, STK35, SBK1, PTRH1, CEBPZ, ZFHX2, TESK1, GP5, VPS33A, BNIP5, OVCA2, NPC1, TNFRSF21, PCTP, CCDC170, ATP13A4, DNAAF5, VAT1, UBE2F, WFS1, PSMD11, MRPS22, H3C15, PSMD3, SLC61A1, POR, SLC6A9, ZSWIM1, TNS4, SLC52A2, MDN1, HHIPL2, NCKAP1L, PCOLCE2, ABHD4, IFRD1, IGDCC4, PHF7, CLP1, PEX11A, FGF21, DNAH6, SLC22A4, DGAT2, PLB1, PHLDA1, ATP23, PLAUR, DHX37, CIB1, GSTP1, BAG3, MTRR, CBR1, ALDH3A1, TSPAN5, KCNJ12, RHBDD1, PSMC3, HMGA1, EEF1A2, SQOR, GIPC2, ZNF418, LGR6, PDK4, FAM171B, GRHL2, ABI3, UCK1, ITGB7, BTNL9, TEX10, ERCC8, DGCR8, CMTR2, CCDC81, ABCC2, PDHX, SLC20A2, MAP2K3, FOLR1, LPIN3, DEPDC7, TXNRD1, TMC8, LAYN, SEMA7A, SORT1, LENG9, TXNL1, SEMA5A, CDK5R1, SPTBN4, TSR1, CPT1A, CSRNP2, PLAA, GADD45A, ENTPD5, VWA3A, METTL13, LRRC24, ZFP69, IGSF9B, ADGRA3, PPFIA4, ETHE1, PSMD5, MMP13, GML, MFSD1, CNBD2, SLC26A6, GRHL1, LPIN2, MAP7D2, KCTD13, SLC25A38, INIP, PIGW, DHRS3, DDX21, FOSL1, YPEL5, EEF1AKMT4, OSGIN1, SH3BP2, GSR, HTATIP2, B3GALT6, DNAJC12, PSMD14, SLC11A1, CDCP1, CHCHD10, RHPN2, SQSTM1, GGCT, FASTKD2, GCLM, TMEM116, GRWD1, ABHD3, BUD23, EPDR1, RITA1, PRR7, ANKRD66, DNMT3L, KLK6, SHKBP1, CCNT1, VGF, NOTCH4, KANSL2, WFIKKN2, LRRC8D, VWCE, TENT4B, NOP16, CFAP74, ZSCAN18, CEP76, UTP18, MFSD6, BBLN, LETM1, AKAP6, HEATR1, PMM1, DLGAP1, WDR75, NDUFAF4, RPUSD3, SYT7, CYB5A, CTSB, PHOSPHO1, LRRC8B, HFE, ZBTB21, DUSP14, COX10, ARMC7, SAXO4, PRTG, PLCXD2, CDKL3, ACCSL, SMIM26, POLR2A, SLC30A1, NT5DC1, SDCBP2, TINAGL1, SLC12A9, SLC66A1, NOL8, NECTIN4, PTGS2, ATP6V1D, TIMM10, SLC1A2, SGK1, HYOU1, NOL10, TAF12, PIGL, ATP1B3, KLHL21, ZNF697, RELT, PARVG, SLC16A10, NOCT, SRGAP1, PADI2, BTN1A1, MMP3, TRMT10C, NKIRAS1, IER5, C2CD2L, CTSA, IL17F, RASAL2, PSMB4, UBE2O, LOXL4, LIMK1, PIGM, NOL6, ANKRD33B, TEX14, CYP1A1, RBKS, MYH11, SIRAL1, ICA1L, H2AC18, MINDY1, ALDH3A2, CAT, PYCR3, GBA1, TMTC1, PLK3, TREML4, TAF6L, TMEM161B, DUSP3, TNFRSF12A, TMEM91, DNPH1, ALPI, ZDHHC14, SCO2, TRIM69, CRCP, RND2, SRXN1, PSMD6, UAP1L1

Column: PTR-40-6154-s001.xlsx-Sheet1-Unnamed_69
Genes (1761): ZBP1, GBP6, PIF1, DOCK11, ADAMTS1, GREM2, DRC10, SLC66A3, ITGA1, GARIN1B, GPC6, PCDHB11, ARHGEF10, S100A1, MPND, ZAN, XBP1, PCDHB13, SREBF2, CACNA1G, MERTK, CCND2, LBH, PTX3, CTXN1, CASP12, TBL1XR1, PPA2, RAB36, LDHA, PROB1, CCL20, ZNF414, PRRX1, SH3BGRL, PROS1, AOC3, VEGFC, SPC25, EML2, ARHGEF9, PRRX2, UBE2L6, RTP4, MOSPD2, ACTA1, SYTL2, SMC4, MAP4K3, ADGRA2, MTURN, CDCA3, PTK7, MINDY2, GHR, RGL1, PLAT, AJM1, FAM162A, DPYSL3, NFIB, DCHS2, KIF21B, SMOC2, SIRPA, AMOT, ARHGEF39, ENO2, FAR1, ROR1, HSPA12B, CYGB, HGF, ABCG2, FAM193B, KSR1, PAPSS2, TNFRSF18, ANK2, SLC16A3, GGT6, SARDH, MID1, FUNDC1, HID1, PRICKLE2, F5, KLK14, AHR, LANCL2, BCO2, VAMP2, FKBP11, GAS6, HOXA3, GBP7, EDN1, NANOG, PAQR4, RASL11B, TLCD3B, NEK8, FAM110B, PTPRF, GPRIN3, MVK, PDE1C, PLAC8, ZNF423, S1PR3, RNF207, RAPGEF3, ITGBL1, FHIP1A, ZBTB37, BEND4, ID3, TNIP1, RSU1, FLOT1, PARPBP, BST2, CASP14, ARMCX2, OAZ3, PLAG1, NCAM1, POSTN, COL1A2, COL27A1, FAAH, B3GALNT1, EVL, ALDH5A1, COL4A6, LRRC75A, CLMN, PCYT2, VEGFD, FLOT2, MGP, KMT5C, PLXNA3, ADAMTS15, IQGAP3, TAS1R2, PHYH, GLIPR1, TNFSF13, MX2, SLC25A4, IKBIP, SYCP1, CGN, ADGRG6, SCP2, CCDC74A, KNSTRN, TSC22D3, ABI3BP, PRRC1, PAX8, CTDSPL, HOXD3, ANKRD37, TRIQK, LMTK3, FDPS, DHCR24, FKBP2, SMAD9, SNX32, TFPI, LDB3, FBLN5, PPARGC1A, SCARA3, GLIPR2, RUBCNL, CDC42EP3, HCFC1R1, TRMT2B, HCN3, MAPT, TCP11X2, MPP2, KIRREL1, MN1, CEP250, MYH10, CYP51A1, TM7SF2, FLRT2, OMD, MSRB3, CREB5, CPLX2, OXCT1, POLR3GL, CPQ, LSP1, TMEM184A, MAN2C1, SPEG, ANKRD44, MSRA, TRPV1, S100A16, NPFF, RIPPLY1, SYN3, FLT1, ASPM, MATN2, YPEL4, MDFI, CACNB2, FOS, TMEM176A, MAF, WNT6, ADAMTS10, PDK1, CKAP2L, YDJC, CAPS2, STX1B, TSPAN32, DHCR7, SESN3, SPTBN1, CXCL12, IRAG1, SYNC, PCDHGB6, CCL8, KLHDC8A, FDFT1, FAM107A, FST, TBXA2R, IGSF9, PILRA, PCDHGA4, TGFB2, PPP1R3B, PAFAH1B3, MX1, FOXRED2, TMC4, ZBTB8A, GPR162, WDR72, CCDC122, EPM2A, S100G, EBF1, SEMA6A, C1RL, STARD10, HSD11B1, DACT3, SSBP3, SCARA5, ATXN1, CALCRL, STAT3, LCN2, APBA1, COL6A1, FGGY, GNPTAB, CYP11B1, LRRC71, A4GALT, HYI, ALPK1, GNAI2, SAMD9L, RGS11, ABCA1, C8G, TMEM191C, HDAC11, COXFA4L2, PLSCR2, PLCB4, ADAMTSL4, INHBB, ARHGEF40, TGFBR3L, ADGRB2, CEP72, NHERF2, TCF4, ZFTA, BMF, SLC2A13, TNR, PLEKHA2, SUSD2, PWWP3B, BUB1B, CCDC82, ANG, GRAMD2A, RRAS, KIF11, HAUS1, GLT8D1, CAV1, RFX5, FXYD3, ADAMTS14, CENPN, TLR1, PIPOX, PRX, SAMHD1, PFKFB1, ECT2, SCN10A, LRRC4C, CCNB1, RCN1, CHRD, PRSS23, CDH13, FAM43A, APP, MBLAC2, TMSB10, ACTG2, ABHD18, EGR2, MTUS1, PMP22, UBE2E2, SH3D19, GBP3, ACAT2, FMN1, AGT, TAP1, PKP2, LIX1L, IFI44, MTSS2, ADD2, TLR3, RGS2, NYNRIN, SEMA3C, ANKLE1, GLRX, TPM4, UNC13C, RASGRP3, THBS3, MAPK8IP1, PRR33, SH3RF2, PIMREG, CCL17, PRC1, CD109, NSDHL, MXD3, WDR27, RFTN2, TK1, CHN2, BTD, JARID2, MAPK3, CENPA, PXDN, SCRN1, NUAK1, MARCKS, FADS1, DQX1, CATIP, VAMP5, ZFAND1, VCAM1, MMP9, CLCN6, TGFB1I1, NEDD4, CYB5R3, HMGN2, COLQ, CCDC28B, GPR153, KLHL33, GRIA1, CAMP, GPSM3, SOX11, PLCD1, FZD1, GALNT18, EFCAB11, CBLN3, RHOJ, H1-2, RXRA, S1PR1, MICAL1, RNASE10, INAVA, PHPT1, ABCB11, RNASE4, SYNM, CRACR2A, PPP3CB, TENM4, PRRG1, CSF2, CALHM5, KATNAL2, TSPYL4, SH3TC1, NHSL1, MYCL, SLC8A1, PREX2, ALDOC, COQ8A, SIK1, MATN4, ZMYND15, ZFP36L1, KIZ, TPX2, DRP2, NEK6, RINL, PLK1, SGCE, TBC1D8B, LGALS4, SLC25A24, CISH, NCAPH, SLC1A3, MXD4, CP, PLXNA4, DISP2, PDCD4, CABP1, FAM13C, ILK, EVA1B, PCDHB8, GPR17, FBLN1, P4HA3, GSTT1, PPP2R3A, LENG8, HIVEP3, CCN4, AMT, EXOC4, YPEL3, CDKL2, ITPKB, PMVK, FBLN2, DGKA, DRC8, H1-3, PXYLP1, PPM1H, LBP, MAMDC4, PID1, GPHA2, AMOTL2, ATP6V0A4, TROAP, PCDHB12, NHS, WNT4, MMAB, ZBTB7C, ECSCR, UBD, RGMA, MAN1C1, UNK, ZFP57, LIFR, NUDT14, SLC2A10, FAM229B, RBMS3, CCR7, ADAM23, ASS1, SYNPO2, DDX60, ANXA3, SC5D, COMP, SLAMF8, TRO, KIF4A, EFCAB3, GBGT1, RAB11FIP2, TNMD, HIC1, CXCL16, TCEA3, FKBP1B, WNT5A, ZMIZ1, AKAP12, TNFAIP8, IDH2, NDUFV3, MSMO1, KLHL23, SEMA3F, VILL, GPR88, EFHC1, ADCY1, DLX2, MIIP, AQP3, GLT8D2, KRT83, ARHGEF15, PRKAG3, EPHB6, RSRC1, PRUNE2, SSBP4, PITPNM3, KRT7, EFNB1, APOD, MRPL54, OIP5, IDI1, PCMTD1, FAM156A, AGAP2, CIB2, ZMAT1, LRP5, ITGA2, RASSF4, TXNDC16, COPZ2, PRCD, OLFML3, H2AZ2, MYO9A, FGF23, ATP2B4, ADAM19, GFRA1, ACOT11, PDE1A, APLN, LOXL2, EPB41L4B, SAPCD2, CCDC80, FZD5, CXCL1, CCNG2, PTTG1, FERMT2, INPP1, FOXO3, MAPKAPK3, KIF22, BDH2, ARHGAP33, RBM3, ARHGEF19, MXRA8, RNF144A, ADAMTS6, PYCR1, ARHGEF28, PRSS53, S100A4, NMRAL1, PLPP3, TCF25, EVC, FZD2, HACL1, CXXC4, OSMR, TOMT, LRRC32, SPRED3, SPATA2L, RGS8, NDUFS4, BBC3, ABHD14B, ATL3, IL1R1, PLP1, DPEP2, ESYT2, MYL6, ZFPM2, ANP32A, MVD, CD46, TGM2, GCAT, SHCBP1, NMI, KAZALD1, PDGFRL, KNTC1, SFMBT2, SLC30A3, BHLHE40, MCRIP1, MMP28, CREB3L1, PXMP4, RNASEL, NDUFA13, CFAP46, XXYLT1, MTSS1, ARHGAP18, ARHGAP20, DENND2D, APOL6, PEX7, PLEKHH2, SLC44A1, KIRREL3, IQANK1, FCHSD2, RAC3, GAMT, SELENOM, PTK2B, SLC10A6, GSDMD, SNCG, SUSD1, TNFSF12, PLXNB1, SLC5A9, PBX1, ADGRD1, SPN, H2BC8, GLOD4, NUSAP1, COL11A1, DPT, CDKN1B, MAGT1, SEPTIN11, SLC39A13, PAOX, SSC5D, CD38, CAPNS2, PTGER1, NIBAN1, GALNT15, EML1, TRAF3IP3, HOXD8, SORBS3, ARMCX1, DCN, ZKSCAN2, GP1BB, RNF144B, KCNK3, SLIT3, PFKL, CCSAP, CACNA1A, STC1, SLC9A9, CAPN6, NREP, TOP2A, CSRP2, NR2F2, TCN2, CDHR1, LAMA4, FHL2, RORC, PROKR1, FXYD1, LPIN1, TMEM44, GDPD3, C2CD5, PPEF1, RBP1, GFRA2, BEX3, NME4, ENOX1, SLC2A9, RIN2, SH3TC2, FABP4, MYADM, KNL1, GPER1, RECK, MEGF6, LY6E, ALDH1L2, ANLN, DEPP1, RPGR, PDHA1, UNC45B, LRRC75B, SH3KBP1, NDRG1, TEAD3, ACKR3, NUF2, FSTL1, PTN, HJURP, MMP17, RHOV, FAM135B, GULP1, MED11, ALOX5AP, GNG2, CD248, ULBP1, GPR176, ADHFE1, SPP1, CFB, TNFAIP6, SSBP2, KCTD14, NOG, ANPEP, PKD2, SNAI2, SHANK1, RTKN2, PRR11, FKBP14, ADAMTSL2, LIMD2, MEIS2, NFATC4, CEP55, DHRS9, LFNG, LGALS3BP, CDC25B, TGIF2, HSPA12A, PCDHGA9, MACROD1, TMEM107, GLI1, PRELP, RAB30, DTX3L, NOTCH3, ADAMTS12, AP1S2, VEPH1, AOC1, VIM, SOD3, MFAP4, CNGA2, THBS2, DCLK1, BST1, FADS2, PLTP, FN1, HSD17B7, ORM1, INHBA, ISLR, BICC1, LMOD1, CYP39A1, ACAT1, ADAMTS5, NRGN, ANK3, SPC24, STAT2, CMPK2, GARNL3, ANXA6, SPARCL1, BLOC1S1, NFATC2, CDC20, DES, KCND1, PARP14, MAML2, CASP7, NLGN2, TMEM263, OAS2, IL34, WDR13, ATP2A3, CEP112, OAT, CFAP100, TMEM14A, ARMC2, RARRES2, OSR1, ABCD1, MMP2, MRPL23, PRDM11, PSRC1, TBX6, TRABD2B, GJB5, LGALS2, PANK1, FRAS1, POGLUT3, LRRC55, ADAMTS16, PI15, ARHGEF17, PRODH, VCAN, HP, EGR1, DAAM2, PDZD7, GJC2, VEGFB, KIF23, RND3, SPON2, FAT4, SEMA3B, HMGB2, CIT, MECOM, DRAXIN, RAB3IL1, GPR135, FOXM1, ATOH8, DTNA, STARD13, PALLD, GPSM1, LRRC27, UNC13A, MKI67, INSIG1, ACADSB, PLA1A, MUC2, HSD17B14, SLC12A2, TMEM218, SDC3, SULT1A1, SCARF2, CENPM, CCNA2, NFIA, ISG20, MORC4, CROCC2, TNFRSF25, ACSS2, AP3B2, RBM43, C1QTNF5, ACTG1, GAS7, CREB3L2, LGI4, ECHS1, CENPE, GUF1, PBXIP1, METTL5, PDGFRA, PLXNB3, LIMS2, F8, HOOK1, TECR, HSPG2, MICALL2, KIF15, FOXO6, FANCL, GPC3, PRND, ANGPT1, MLLT3, PDZK1IP1, EGLN1, SHPK, COL1A1, CD82, CCN5, WDR41, PLSCR4, BNIP3, RACGAP1, HMGN3, XPNPEP2, SOCS2, ANAPC13, GAS2, GLI2, PTPN6, NPY1R, ARNT2, TIAM1, RPL3, ARHGAP19, SLC4A4, GPR173, OCRL, NFKBIE, LIN28B, TFAP2A, CDCA2, PTS, PHETA2, SELENOH, TSLP, NOL7, PHACTR1, PALM, PAK3, SFRP2, ANXA1, FNDC7, NAALAD2, SORCS1, KRT19, LRCH1, RASL11A, FEZ1, RIN3, IKZF2, COL17A1, EPHA4, TNNT3, CALU, POLA1, KALRN, MPST, GSTM2, GABBR1, KLHDC8B, PCDHGA8, BCL9L, GEM, ITGA11, RAB40B, PFKP, XRRA1, JAM2, SYNE3, NOL4L, TAGLN2, TRIB2, TPPP3, CD74, GPX1, DEPDC1, NRM, SIX5, HACD4, CAMK1, NPNT, FUNDC2, IGLON5, IRF5, THBS1, ZBED3, DNM1, RGS5, LRP2, GDPD5, MAN2B2, CC2D2A, VGLL4, TGFBI, NCAPD2, IRF7, CCL11, TRIL, EPOR, COL6A2, GALE, ASPN, RPL21, NPR1, KYAT3, USP18, CCNB2, NHSL2, CDH17, CYB561, CCND1, SOX5, IFT122, PSTPIP1, MYLK, NCALD, KIF20A, PORCN, NAA38, C3, ALG6, CDCA7L, PARVA, ID1, LY6D, PDE4B, PLEKHF1, SERPINE2, FLT3LG, ZBED6, DZIP1, PRR22, PCYT1B, WDR6, DTX3, MGST2, PCDHGC4, DOCK1, NXF3, COX6A2, PAXX, SLC16A4, LNX1, TMSB4X, IFT81, GPR85, RNF150, PRPS2, RTL5, ANKRD1, CCDC102A, PKIA, OGT, DPEP1, ARHGAP31, CALML4, ARHGAP29, RGS3, CDON, TDRKH, CCN2, METTL27, GRB14, LAMB3, EPAS1, COL5A3, NTN3, PKDCC, TTC3, NPHP3, TSPAN7, GDPD2, NOX4, DENND2A, MUC1, RAB4B, GRPR, CDC42EP5, PLEKHG5, PLEKHG4, SNX18, LURAP1L, LPP, MSRB2, COL5A1, CHST12, KIF26B, SLFN5, PLAC1, PPFIA3, LSM4, HTRA3, HEMK2, SP100, DCXR, ZC2HC1A, C4B, FNDC1, PARP9, GAS2L3, CAV2, MCAM, E2F7, ADAMTS7, PRDX4, SHROOM3, EHD3, TMPRSS6, NOD1, DGKI, PCK2, PCCB, RCN3, TENT5B, SMARCA1, ENPP3, LRP2BP, FAM228B, AK3, IP6K3, ANGPT4, RASSF2, RAB3D, PPBP, LIPG, FER, CLDN19, SVEP1, WT1, FABP5, TACC3, AKR1B10, ERG28, DYRK4, SLC29A1, AGER, ASPA, CCDC34, ABCA9, DIRAS2, BCL3, SETBP1, CARNS1, SDSL, TG, KAT2B, TXNIP, CAPN5, RPS9, PSMB9, IGF2, GNAO1, PYROXD2, NENF, FAM114A1, RBM20, DNM3, SCD5, DHX58, SUB1, NFIX, RP2, IL16, PKNOX2, ME3, DAG1, MND1, MOV10, MYO7A, P2RX3, IL6ST, RALGDS, PHYHD1, MAB21L3, ACOT1, CUBN, KDELR3, LSMEM2, CLDN2, SMTN, CRIP1, FCGRT, GMDS, USP2, EHF, VGLL3, HYKK, LGALSL, MAPK11, CLN6, RAB3A, DYNC2LI1, MGMT, ESR2, VWA5A, ADAM12, ATG16L2, PRELID2, CLMP, WNT10B, APOBEC1, EGFL7, TBX15, LMO4, MYL9, SPATS1, HELZ2, PDLIM5, PI16, SH3BP5, RYR1, GGT7, SVIL, TMEM45A, PTGFR, GPC4, COL18A1, SPIB, IZUMO4, CCDC39, AIPL1, DEPDC1B, SCD, CAVIN2, LHFPL6, PGK1, SGCD, TRERF1, ETV1, OGN, SAMD14, TNS1, ABRACL, TET1, ANXA2, RRM2, PSMB8, IL1RAP, FAM161A, ATP1B2, COL28A1, TZMP1, CSRP1, OSR2, CLVS1, TPI1, LRRC17, EBF3, SORBS2, P3H3, TCF7L1, BCL11B, ANKRD55, CASP4, FAM171A2, SCG5, CBX3, NEIL3, UBE2C, WDR90, SYNGAP1, LUC7L2, LTBP4, STAT1, NPEPL1, PCLAF, KIF18A, WARS2, SCAPER, SMIM1, TMCC3, MFAP5, IFIT3, RILPL2, B3GLCT, AFAP1L2, STAP2, ARSB, KLF13, KIF14, FGD2, SH2D6, TRAPPC6A, ATP7B, SPARC, ZDHHC9, MIS18BP1, H1-0, LRCH2, PEAR1, GLDC, RBP2, NOTCH1, NNT, SLC43A1, TIPE1, NR1D1, USP11, PDE8B, CSGALNACT1, FHL1, PAPPA, ACVRL1, CDKN3, ACSL3, CKAP2, GPX7, IL18, COL16A1, STEAP4, PTGES3L, RERG, ARL11, PLCB3, CXXC5, PGGHG, GREM1, CELF3, VKORC1, COL3A1, PSMB10, GBP4, SH2D3C, MID2, LSS, SPRY1, MCCC2, IFT43, COL4A5, ACACA, GNB4, NRBP2, OSGEP, HOXD4, E2F8, FAM117A, IAH1, DLGAP5, NAALADL1, CCBE1, NEXN, PLAU, CELF2, SCN7A, ADRA1D, COL5A2, CNTLN, ORM2, PSD3, RIGI, NPR3, IKBKE, CHD3, LAMA5, TUBB2B, MRTFA, TRPS1, FAS, ADAMTS9, ACTA2, ERCC6L2, GXYLT2, RAB6B, PDE2A, ENAH, S100A11, BGN, SOX9, ALDH16A1, SLC46A3, OBSL1, HIPK4, PCDHGA10, TUBA1A, CERS4, CRISPLD2, IFITM1, KIF20B, CENPP, SERPINB8, PCDH18, CDKN2D, DRC2, CDKN2C, ACTN3, CLU, PCDHGB1, P4HA2, ARAP1, NRP2, IFI27, ITIH2, SENP7, VCL, TIMP3, NEMP2, SERPING1, CNN2, PLEKHS1, CLEC2D, LY6S, GJA5, ZFYVE21, TLE2, ABCC3, G2E3, UNC13B, PPL, CELF5, SLC2A6, ITGA2B, HOXA2, MAP2, PARP12, PLCB1, LPAR4, MMACHC, MGST3, RTN4RL2, DDAH2, GALNT9, LCTL, WFDC12, NGLY1, GNG12, CYP1B1, ADARB1, IL13RA1, ANTXR1, TST, NPAS4, CARD10, MPEG1, CLYBL, PLEKHG2, ADAMTS2, RBMS2, ARHGEF25, SYNPO, PCOLCE, ANKRD35, EVI5L, IGF1, NLRP2, LIMA1, VLDLR, CLDN9, SEPTIN6, LPCAT2, LAMB2, PCDHGA1, MAN2A1, IFITM2, CCDC184, DLK1, CXCL10, RASL12, AHDC1, FGFR2, CPED1, H1-4, RHOBTB3, ZCCHC24, CEACAM1, CX3CL1, ABLIM1, COL6A5, KIF6, TRIM59, PCDHGB2, PPIC, COQ2, CCDC152, CPEB2, SSPN, CROCC, LXN, SYT13, DLX1, TPM1, DIAPH3, KCNJ15, PODNL1, THY1, PCDHB4, CACNA1C, ZBTB4, SNAPC5, IRF9, KIFC1, ADAM33, JAK3, KCNN3, PPP1R3C, XAF1, GIPC3, MCTS1, PSD4, CTBS, TPM2, ARMCX4, PIEZO2, SEC16B, SEMA4G, IGSF6, MEIS1, SELENOW, BIRC5, DNAAF3, MAOB, BNC1, CORO2B, PRSS27, BORA, SPACA6, ARSJ, COL20A1, CNTNAP1, MRGPRF, HMGCR, HOXC13, VDR, GMPR, ADAMTS4, SAMD5, ABHD16A, MACROH2A2, EFNA5, BASP1, LOX, RUNX1T1, RAB27B, CHST3, H2BC9, CD33, SLC38A4, SACK1D, COL2A1, HSF2BP, ALDH6A1, PKP1, AURKB, RGS4, PHYHIPL, DLGAP2, PARP16, FMOD, TAGLN, MRNIP, CEBPD, TLN2, ELOVL6, AKAP7, THPO, NAB2, CDC25C, GPR146, RTL1, TNFRSF14, TRPV2, TNNI3, EEIG2, AQP1, ANKRD13D, TUBB3, CTSH, HAS2, LTBP2, FAM20A, NOS2, TMT1B, COMMD10, AACS, ISM1, ARVCF, LCP2, XTBD1, NEGR1, PCDHB9, SPATA24, SCN2A, PCDHGA3, GLIS2, H2BC4, BNC2, SULF2, PIK3IP1, DACT1, GGN, LGALS9, B3GNT9, GLI3, NUAK2, IGFBP7, PDGFB, CYP46A1, TNFAIP3, SLC17A9, PAPPA2, MR1, CD34, DRAM1, ZBTB16, ITGB4, ANXA8, IRS1, MYL4, TTK, NR2F6, MAGED2, CENPL, HMMR, SQLE, KRT15, IL1RN, DDO, OPLAH, THSD7A, LDHB, TLR2, CNGB1, SPAG7, ISOC1, LCA5L, SEPTIN4, SNED1, CEP63, CCDC8, PLD1, HEBP1, TBC1D32, PRKN, UBA7, SEPTIN5, CTSO, KIF2C, PCDHGA2, PLEKHA4, CERS1, UPK3B, KLF12, SLC25A23, DLC1, PTPN13, S100A13, FBXO5, CDH11, RTL8C, LDLR, CXCL17, PDE3B, STARD4, SH3RF3, TGFB3, FIGNL2, NRG1, CCND3, CRYL1, SMAD6, KRT13, CENPF, CTDSP2, CCDC17, ALDH3B2, ARHGAP11A, SMIM40, APLP2, KCTD15, HMGCS1, HTRA4, LGALS1, FAM124A, THRA, DDR2, ECHDC2, DUSP8, SELENOP, NPAS3, MASP1, TLR6, CLIP4, FBN1, GAS1, PGBD1, ARAP3, XKR5, IMMP2L, COL6A3, SERTAD4, EDNRA, GRIK5, CARMIL3, MAP2K6, RPL22L1, RNF213, NTRK3, GBP2, IFITM3, ARFGAP3, SPATA6, PHF19, PVRIG, AK5, MASTL, IL6, MMP19, PTGIS, ESCO2, LMO7, CXCL5, TMEM176B, AFF3, FOXS1, EPB41L2, FBLIM1, RAD51B, SMCO3, PTMS, BAHCC1, SKA2, PCDHGA6, MAP3K14, GYS1, NCKAP5, LRP1, PLEKHA6, ID4, TNC, NNMT, DSTN, CPE, FAM227A, HDAC7, SLC12A5, OLFML2B
